Paper: PMC13801048
Source: Rummagene, which extracts columns of genes from supplementary tables. Genes are given as human symbols even where the study used another organism, and not in the table's order.

Column: v1.xml-Table_1-Gene; v1.xml-Table_1-Gene_id
Genes (11): EIF4G3, MXD3, USP40, EPRS1, GCAT, NEK4, HYAL1, HLA-C, HIBADH, MUL1, GNL3
